Paper: PMC10624562
Source: Rummagene, which extracts columns of genes from supplementary tables. Genes are given as human symbols even where the study used another organism, and not in the table's order.

Column: main.nxml--Mixed_acid_synthesis_route_8_samples
Caption: respectively. The isotopic compositions of the ETN samples prepared in 2019 are listed in **Table 3**  Overview of ETN 2019 sample set (15 samples in total, 2-5 repeat analyses (n) per sample) synthesized using standard synthesis conditions. The precursors used for synthesis of ETN are listed, together with the resulting yields, isotope ratios and enrichment values. Mixed acid and nitrate salt route standard synthesis conditions: are provided in Table 2Sample IDMA1MA1aMA2MA3MA4MA5MA6MA7
Genes (4): PNMA2, PNMA6A, PNMA3, PNMA1
